Paper: PMC11120530
Source: Rummagene, which extracts columns of genes from supplementary tables. Genes are given as human symbols even where the study used another organism, and not in the table's order.

Column: cimb-46-00280.nxml-Table_1-Human_Protein
Genes (6): ATP2B2, CYB5B, FIS1, PEX12, PRKAB1, RAB5C
